Gene lists read by software from the paper's tables and supplementary files (Rummagene). Names were converted to human gene symbols, whatever the organism studied; row order is not kept.

Genes (18): PLA2R1, ETV4, SEC16A, NDRG1, EIF3E, ARFIP1, TRIM24, ESR1, DHH, INTS4, ERG, MYC, SND1, ELK4, VTI1A, SLC45A3, ACP3, TMCC1
Column: 41467_2019_13084_MOESM4_ESM.xlsx-Sheet_E_-_Fusions-Unnamed_12
Caption: revealed distinct amplified genomic regions, including 8q and Xq and deleted regions including 8p, **1**  Supplementary Data 1

Genes (16): GAB2, CANT1, TMPRSS2, PLXND1, NOTCH1, ELK4, SLC45A3, RBMS1, FHDC1, BRAF, PIK3CB, CCDC170, TCF7L2, ERG, RHEBL1, RSPO2
Column: 41467_2019_13084_MOESM4_ESM.xlsx-Sheet_E_-_Fusions-Unnamed_16
Caption: revealed distinct amplified genomic regions, including 8q and Xq and deleted regions including 8p, **1**  Supplementary Data 1

Genes (49): TCF7L2, ELK4, ACVR2A, IDH2, CDK12, RAB35, FGF4, SIX2, NSD1, MDM4, FRS2, FGF3, ZFHX3, CDK4, ZFP36L2, CIC, TBX3, ERF, PCBP1, JAK1, MLH1, ARID1A, BCL11A, EREG, SLC45A3, EML4, MSH6, MSH2, BCL2L12, SETD1B, ASXL1, CHD2, FBXO11, H2BC21, KMT2B, PBRM1, BRCA2, NBN, CCND1, BAX, KMT2D, POTEE, CNTNAP2, IL2, ECT2L, ACVR1, FGFR4, KMT2C, EPAS1
Column: 41467_2019_13084_MOESM4_ESM.xlsx-Sheet_H_-_Exclusive_mutations-Gene
Caption: revealed distinct amplified genomic regions, including 8q and Xq and deleted regions including 8p, **1**  Supplementary Data 1

Genes (21): ZNF292, SH3RF1, TP53, SEL1L3, PTEN, CHD1, ZFHX3, ZFP36L1, ZFP36L2, ERF, FER, KMT2C, RYBP, CTDP1, BRIP1, PTPRD, TCF12, SSR1, USP28, GPR19, TMPRSS2
Column: 41467_2019_13084_MOESM4_ESM.xlsx-Sheet_I_-_GISTIC2_peaks-overlappingGenes
Caption: revealed distinct amplified genomic regions, including 8q and Xq and deleted regions including 8p, **1**  Supplementary Data 1

Genes (27): METAP1, BAP1, ETV3, PTEN, MSH6, APC, TP53, CTNNB1, ZFP36L2, KMT2C, PIK3CA, CDK12, ZFHX3, ZC3H13, AR, SPOP, RB1, ERF, CEP20, LMTK3, HNF1A, JAK1, FOXA1, IRS1, TRPC6, ZMYM3, SMARCD2
Column: 41467_2019_13084_MOESM4_ESM.xlsx-Sheet_K_-_dNdS_genes-ENSEMBL_Gene_Identifier; 41467_2019_13084_MOESM4_ESM.xlsx-Sheet_K_-_dNdS_genes-Gene
Caption: revealed distinct amplified genomic regions, including 8q and Xq and deleted regions including 8p, **1**  Supplementary Data 1

Genes (7): ETV1, FOXA1, IDH1, FLI1, SPOP, ERG, ETV4
Column: 41467_2019_13084_MOESM4_ESM.xlsx-Sheet_L_-_Comparison_TCGA-Gene
Caption: revealed distinct amplified genomic regions, including 8q and Xq and deleted regions including 8p, **1**  Supplementary Data 1

Genes (196): MAP3K19, SETDB2, TP53, PCM1, IRF8, WRN, NCOA2, FOXL2, TCEA1, KCNRG, JAK1, STAG1, NBN, TRIM13, ARHGEF10, PIK3CA, HNF1A, RB1, RAD21, CHCHD7, MLLT11, PABPC1, CCND1, C8orf58, CTDP1, PTPRB, PLCG2, PTPRD, RECQL4, CYSLTR2, PLAG1, ETV3, DLC1, CHD1, TG, CBFA2T3, FER, MUC4, AMER1, EPHB1, KAT6A, ZNF292, CDKN1B, AR, ATM, PDE4DIP, NRG1, BCL9, UBR5, H2BC21, BRIP1, BAP1, MACROD2, BRCA1, IDH1, CNTNAP2, FLRT3, PDGFRL, CDH17, NKX3-1, H3C13, TBL1XR1, TET1, MCL1, FAM135B, MLH1, TUBB3, SMARCD2, PTK2, RYBP, ALOX12B, CCAR2, USP28, IKBKB, RUNX1T1, KMT2C, NDRG1, HEY1, ZMIZ1, GATA2, CSMD3, MAP3K13, IRS1, METAP1, MED12, ERF, ITGB6, IGF2BP2, KAT6B, ZFP36L1, RSPO2, DUSP4, ELK4, SPOP, PIK3CB, ATP6V1B2, ANK1, EFNB3, CKS1B, PRKCI, TUSC3, TFRC, TRPC6, CDK12, ZBTB7B, ZC3H13, GPS2, CTNNB1, FOXA1, PPP1R7, TMPRSS2, ZNF703, CYP11B1, ADAM15, RREB1, ANKRD11, CCDC6, NCOR1, LZTS1, EIF3E, STAR, SEL1L2, CSNK1G2, IKBKE, IL10, TCF12, FGF19, ARID5B, APH1A, PREX2, TPM3, CEP20, RAD54B, MYC, NUTM2A, APC, TMEM184B, ZFP36L2, ESCO2, ANO7, LMTK3, AGO2, PRKDC, ZMYM3, PRDM14, FAS, GATA4, GPR19, ADGRA2, PIK3C2B, AKT1, MUC1, ARNT, BTG2, SIRT1, PAG1, S100A7, MSH6, PTEN, FGFR1, INPP5A, CNBD1, LRP1B, HRAS, SSR1, MSN, MUC16, DLK1, LCP1, MDM4, MECOM, BRAF, GRID1, SLC45A3, WWOX, RAB3GAP1, BRCA2, HOOK3, STARD8, SETDB1, FBXO31, ZFHX3, PCLO, COX6C, MED29, LYN, RPN1, SOX17, PRF1, LEPROTL1, NRAS, EXT1, HSD17B2, MAF, FANCA, NKX6-2
Column: 41467_2019_13084_MOESM4_ESM.xlsx-Sheet_M_-_Diff_Primary_all_mut-Gene
Caption: revealed distinct amplified genomic regions, including 8q and Xq and deleted regions including 8p, **1**  Supplementary Data 1

Genes (194): BRCA2, PTPRB, PRDM14, BCL9, DLC1, PAG1, S100A7, TMEM184B, RECQL4, TCEA1, KAT6A, ARHGEF10, TPM3, KAT6B, INPP5A, PTPRD, FGFR1, MYC, CTNNB1, FAM135B, H3C13, WRN, IKBKB, NCOR1, HRAS, PPP1R7, IGF2BP2, ATM, AMER1, ERF, DUSP4, LZTS1, STARD8, RYBP, ESCO2, ANKRD11, RB1, PCM1, FGF19, SOX17, KMT2C, SPOP, CDH17, ANK1, RAD21, ZFHX3, CSMD3, USP28, SSR1, HSD17B2, CNBD1, ALOX12B, MLH1, ZC3H13, GATA2, NCOA2, APH1A, PDGFRL, SEL1L2, CSNK1G2, MUC1, CHD1, ZNF703, TCF12, PREX2, EXT1, MCL1, FBXO31, FER, ARNT, TRIM13, CCND1, MECOM, MED29, WWOX, BRCA1, CTDP1, PRKCI, ITGB6, RSPO2, LRP1B, CBFA2T3, CNTNAP2, MED12, MLLT11, HEY1, EPHB1, IRF8, ETV3, ARID5B, NDRG1, FAS, ZFP36L1, LMTK3, IL10, ATP6V1B2, PIK3CA, LYN, PIK3C2B, TET1, TUSC3, MAP3K13, CEP20, TP53, LEPROTL1, GRID1, IDH1, TMPRSS2, CKS1B, PTK2, HNF1A, SETDB1, RPN1, FLRT3, FOXA1, BRAF, APC, GATA4, AR, METAP1, PIK3CB, AKT1, CCAR2, RUNX1T1, JAK1, PDE4DIP, PCLO, ZMIZ1, ZFP36L2, HOOK3, NBN, SETDB2, CDK12, NUTM2A, CYSLTR2, PABPC1, CCDC6, CDKN1B, TRPC6, RAD54B, IRS1, PTEN, MUC16, PLAG1, STAR, NKX3-1, MAF, DLK1, PLCG2, LCP1, TG, MACROD2, FOXL2, SMARCD2, MDM4, AGO2, BTG2, SLC45A3, EIF3E, GPR19, NKX6-2, MUC4, PRF1, NRAS, ELK4, RAB3GAP1, C8orf58, KCNRG, TFRC, UBR5, SIRT1, GPS2, FANCA, TBL1XR1, ZMYM3, MAP3K19, NRG1, BRIP1, ZNF292, CHCHD7, MSH6, ZBTB7B, EFNB3, ADAM15, BAP1, COX6C, CYP11B1, RREB1, MSN, PRKDC, STAG1, IKBKE, H2BC21, ANO7
Column: 41467_2019_13084_MOESM4_ESM.xlsx-Sheet_N_-_Diff_primary_CDS-Gene
Caption: revealed distinct amplified genomic regions, including 8q and Xq and deleted regions including 8p, **1**  Supplementary Data 1

Paper: PMC6868175
